Paper: PMC10754467
Gene lists read by software from the paper's tables and supplementary files (Rummagene). Names were converted to human gene symbols, whatever the organism studied; row order is not kept.

Column: pcbi.1011450.s001.xlsx-Supplementary_file_1-Unnamed_1
Caption: the malignant melanoma tumor cells. More detailed information about DEGs can be found in **S1 File**  Differential expression genes in three scRNA-seq datasets.(XLSX)  Click here for additional data file
Genes (791): AAMDC, ABCD3, ABHD11, ABRACL, ACADSB, ACP1, ACSL3, ACTL6A, ADAM19, ADAM9, ADGRG1, ADIRF, AFDN, AGR2, AGR3, AHCY, AIG1, AK4, AKR1A1, ALDH6A1, ALDH9A1, ALOX5AP, ANKRD30A, AP1M2, APMAP, APOBEC3C, APOBEC3G, APOD, APOO, AR, ARF4, ARF5, ARFGEF3, ARHGAP12, ARHGAP15, ARHGAP25, ARHGAP29, ARHGAP5, ARHGAP8, ARHGDIB, ARL1, ARPC1A, ASPH, ATOX1, ATP1B1, ATP5MC1, ATP5MK, ATP6AP2, ATP6V0B, ATP6V1F, ATRAID, ATXN7L3B, AZGP1, BAG4, BAMBI, BCAP29, BCAP31, BCL2A1, BEX3, BIRC3, BLVRA, BLVRB, BNIP3, BSCL2, BSG, BTF3L4, BUD23, BZW2, C12orf57, C16orf54, C18orf32, C19orf33, C1orf198, CA12, CACUL1, CALU, CAMK2N1, CANX, CAPNS1, CARD16, CARMIL1, CASC3, CASK, CASP4, CCDC6, CCDC88A, CCL3, CCL4, CCL4L2, CCL5, CCNC, CCND1, CCND2, CCR7, CCT3, CD151, CD2, CD38, CD3D, CD40, CD46, CD48, CD52, CD53, CD59, CD63, CD69, CD74, CD79A, CD79B, CD83, CD86, CD9, CDC42SE2, CDCP1, CDH1, CDK2AP1, CEACAM6, CEP15, CERS2, CETN2, CHMP2A, CHMP2B, CHMP3, CHP1, CISD3, CKAP4, CLDN4, CLDN7, CLEC2B, CLEC2D, CLU, CNIH4, CNN3, CNOT12, CNPY2, CNTRL, COA3, COLGALT1, COMMD3, COMT, COPB2, COPG1, COPS5, COPZ1, CORO1A, COTL1, COX7A2L, CPE, CPNE3, CRABP2, CREB3L4, CREM, CRIP2, CSNK2A1, CSRP1, CSTA, CTBP2, CTNNA1, CTNND1, CTSS, CTTN, CUTA, CXADR, CXCR4, CYB561, CYB5A, CYBB, CYC1, CYP51A1, CYTIP, DAAM1, DAP3, DCAF13, DCXR, DDAH1, DDR1, DDX1, DHCR24, DHCR7, DLG3, DLG5, DNAJC16, DNAJC19, DNMT3A, DOCK2, DOCK8, DPCD, DPM3, DPY30, DSC2, DSG2, DSP, DST, DSTN, DYNC1LI2, DYNLRB1, DYNLT1, DYNLT2B, EBNA1BP2, ECHS1, EFHD1, EFNA1, EGR1, EHF, EIF4EBP1, EIF4G1, ELAPOR1, ELF1, ELF3, ELMO1, EMC2, EMP1, EMP2, EMP3, ENAH, ENPP1, EPB41L5, EPCAM, EPPK1, EPS8, ERBB2, ERBB3, ERGIC2, ERGIC3, ERRFI1, ESRP1, ETFRF1, EVI2A, EVI2B, F11R, FABP5, FAM114A1, FAM162A, FAM234B, FARP1, FBXO32, FCER1G, FCRLA, FDFT1, FKBP4, FKBP9, FLNB, FNBP1, FNBP1L, FOXA1, FOXO3, FXYD3, FYB1, GALNT6, GALNT7, GATA3, GFUS, GGCT, GGPS1, GLO1, GMFG, GMPS, GNPNAT1, GOLGB1, GOLM1, GPAA1, GPI, GPR160, GPR183, GPRC5A, GRB7, GRHL1, GRHL2, GSDMB, GSTM3, GSTP1, GTF2I, H2AC6, H2AJ, HACD3, HCLS1, HCST, HDAC2, HDLBP, HEBP2, HES1, HIGD1A, HILPDA, HK2, HLA-A, HLA-B, HLA-DMA, HLA-DMB, HLA-DPA1, HLA-DPB1, HLA-DQA1, HLA-DQB1, HLA-DRA, HLA-DRB1, HLA-DRB5, HLA-E, HLA-F, HLTF, HM13, HMGB2, HMGCS1, HSBP1, HSPB1, HSPB8, ICA1, IDH1, IER3, IFI16, IFI27L2, IFI30, IFI44L, IFITM2, IFT22, IGF1R, IKZF1, IL2RG, INSR, IQCK, IRAG2, IRF1, IRF2BP2, IRF4, IRF6, IRF8, IRX3, ITGAL, ITGB6, JAK3, JCHAIN, JKAMP, JUP, KCTD3, KDELR1, KDELR2, KDM5B, KIAA1217, KIF16B, KIF21A, KNOP1, KPNA6, KRT18, KRT19, KRT7, KRT8, KRTCAP2, LAMP2, LAMTOR2, LAMTOR4, LAPTM4A, LAPTM4B, LAPTM5, LAT2, LCP1, LDAF1, LDHB, LDLR, LIMA1, LIMCH1, LIN7C, LIPH, LPXN, LRATD2, LRPPRC, LRRC1, LTAP1, LY86, MAGED1, MAGED2, MAGOHB, MAL2, MAP3K13, MAP4K1, MAP7, MAPRE2, MARVELD2, MDH2, MDK, MED24, MEF2C, MEST, MEX3D, MGP, MGST1, MGST3, MIEN1, MIF, MIMS2, MIX23, MLEC, MLF1, MLF2, MLPH, MORN2, MPHOSPH10, MRPL13, MRPL14, MRPL17, MRPL24, MRPL3, MRPL33, MRPL36, MRPL45, MRPL51, MRPL55, MRPS14, MRPS24, MRPS28, MRPS33, MRPS35, MS4A1, MSL1, MSN, MT1G, MT1X, MT2A, MTIF3, MTUS1, MUC1, MUCL1, MX1, MXD1, MYO10, MYO5B, MYO5C, MYO6, NAA20, NAE1, NAXE, NCF4, NCKAP1, NCOR2, NDUFAB1, NDUFB10, NDUFB4, NDUFB6, NDUFB7, NDUFB9, NDUFC1, NDUFC2, NDUFS2, NDUFS5, NEBL, NECTIN2, NECTIN4, NET1, NF1, NFIA, NFIB, NHERF1, NHP2, NHSL1, NIPSNAP2, NIT2, NMD3, NME1, NME4, NME7, NMRAL1, NPEPPS, NPIPA7, NQO1, NR3C1, NSFL1C, NUCB2, NUDT19, NUPR1, OAT, OCLN, ORMDL3, OXR1, P4HB, PADI2, PAFAH1B3, PAG1, PAICS, PAIP1, PARD3, PARD6B, PATJ, PAWR, PBX1, PCBD1, PCGF2, PCMT1, PCMTD1, PCYOX1, PDCD4, PDCD5, PDCD6, PDHA1, PDIA4, PDRG1, PEBP1, PER2, PERP, PEX13, PFN2, PGM3, PGRMC1, PGRMC2, PIGP, PIGT, PIK3AP1, PIK3R3, PIP, PKIB, PKP4, PLEK, PLEKHA5, PLEKHF2, PLK2, PLPP2, PLPP5, PMAIP1, POLD2, POLR2H, POLR2I, POLR2K, PON2, PPA1, PPA2, PPCS, PPFIA1, PPME1, PPP1R14C, PPP1R1B, PRDX2, PRDX3, PRDX4, PRDX6, PRLR, PROM1, PRRC1, PRSS8, PRXL2A, PSENEN, PSMB5, PSMB8, PSMB9, PSMD2, PSMD3, PSME4, PSMG3, PTGFRN, PTK2, PTPN12, PTPN22, PTPN7, PTPRC, PTPRE, PTPRF, PTPRK, PTPRS, PTTG1, RAB11A, RAB13, RAB18, RAB1A, RAB25, RAB3D, RAB6A, RAB8B, RAC1, RAC2, RASEF, RASGEF1B, RASGRP3, RASSF2, RBIS, RBM47, RBP1, REEP5, RGS1, RGS13, RGS2, RHBDD2, RHOB, RHOBTB3, RHOC, RIDA, RIMKLB, RIN2, RNASE4, RNF11, RNF13, RNF181, RNF187, RPN2, RTL8A, RTN3, RTN4, RUBCNL, RYK, S100A11, S100A13, S100A14, S100A16, S100A4, S100P, SAMD9L, SAMSN1, SCARB2, SCD, SCGB1D2, SCGB2A2, SCOC, SCP2, SDC1, SDC4, SDHA, SEC61G, SEC63, SELENBP1, SELENOM, SELENOP, SELENOW, SELL, SEMA3C, SEPHS2, SEPTIN6, SERP1, SERPINB6, SERPINB9, SGK1, SH3KBP1, SH3YL1, SHTN1, SIX1, SLAMF7, SLC12A2, SLC19A2, SLC25A36, SLC2A3, SLC39A11, SLC39A4, SLC39A6, SLC44A4, SLC50A1, SLPI, SMIM14, SMIM22, SMIM26, SMIM30, SMS, SNCG, SNRPE, SORBS2, SOX11, SOX4, SOX9, SP140, SPDEF, SPINT1, SPINT2, SPTBN1, SPTSSA, SRGN, SRP9, SRPRB, SSBP1, SSR2, SSR3, SSR4, STAP1, STC1, STK17B, STK3, STK4, STMP1, STX3, SUN1, SYCP2, SYNE1, TACC1, TACSTD2, TAGAP, TALDO1, TATDN1, TBC1D24, TBCA, TC2N, TCEAL1, TCEAL4, TCEAL8, TCF4, TCF7L2, TCL1A, TECR, TENT5A, TFAP2A, TFAP2C, TFDP2, TFF1, TFF3, TFG, TGIF1, THAP5, THRSP, TIMM13, TIMM17A, TIMM17B, TIMM23, TJP1, TM4SF1, TM9SF3, TMC4, TMC5, TMCO1, TMED2, TMED3, TMED4, TMEM134, TMEM141, TMEM147, TMEM14A, TMEM205, TMEM208, TMEM209, TMEM219, TMEM230, TMEM254, TMEM263, TMEM41B, TMEM45A, TMEM50B, TMEM59, TMEM9, TMEM97, TMX2, TNFAIP8, TNFSF10, TOM1L1, TPD52, TPD52L1, TPM1, TRIM22, TRPS1, TSC22D1, TSC22D2, TSPAN1, TSPAN13, TSPAN6, TSPYL1, TSTD1, TTC3, TUFT1, TXN, TXNDC17, TYROBP, UAP1, UBE2W, UCK2, UFC1, UGDH, UQCRQ, USP54, VAV3, VEGFA, VIM, VKORC1, VPS28, VPS35, VSIG10, WDFY4, WDR83OS, WEE1, WIPF1, WIPF2, WWP1, XAF1, XBP1, YBX3, YIF1A, YIPF3, YIPF6, YWHAG, ZCCHC17, ZEB1, ZEB2, ZFAND1, ZKSCAN1, ZMYND11, ZNF121, ZNF217, ZNF331, ZNF518A, ZNF664, ZNF7, ZNF706, ZNHIT1

Column: pcbi.1011450.s001.xlsx-Supplementary_file_1-Unnamed_10
Genes (1007): AAMP, AARS1, ABHD10, ABITRAM, ABLIM1, ABRACL, ABT1, ACADM, ACAT1, ACAT2, ACSL5, ACSM3, ACTL6A, ADAM28, ADHFE1, ADPRM, ADSL, AGPAT5, AIF1, AIP, AK2, AK6, AKAP9, AKR1A1, AKR1B1, AKR1C1, AKR1C2, AKR1C3, AKR1C4, ALDH18A1, ALDH1A1, ALKBH2, ANAPC11, ANAPC13, ANAPC5, ANGPT1, ANKRD28, ANKRD36, ANKRD39, ANP32E, ANXA2, ANXA4, ANXA5, AP1M1, APEX1, APH1B, API5, APLP2, APMAP, APOBEC3C, APOBEC3G, APRT, AREG, ARF4, ARHGAP15, ARL14EP, ARL4A, ARL6IP1, ARL6IP4, ARLN, ARMCX1, ARPC1A, ARPC1B, ARPC5, ARRDC3, ASF1A, ATF3, ATF4, ATF7IP, ATP1B1, ATP1B3, ATP5F1E, ATP5IF1, ATP5MC1, ATP5MC3, ATP5MF, ATP5MJ, ATP5PD, ATP5PF, ATP6V0E1, ATP8B4, ATRAID, ATXN7L3B, BAG4, BANF1, BBLN, BBX, BCAP31, BCCIP, BCL11A, BECN1, BET1, BEX2, BEX3, BID, BIN2, BLVRA, BLVRB, BNIP3L, BRD3, BRK1, BST2, BTG3, BTK, BUB3, BZW2, C14orf119, C16orf54, C1GALT1C1, C1orf162, C9orf43, CALHM6, CALM1, CALU, CAP1, CAPZA2, CAPZB, CASP4, CAT, CAVIN2, CBR1, CCDC12, CCDC174, CCDC27, CCDC28A, CCDC42, CCDC43, CCDC51, CCNL1, CCT2, CCT3, CCT4, CCT5, CCT8, CD200, CD244, CD300A, CD34, CD37, CD46, CD52, CD53, CD58, CD59, CD63, CDC123, CDC26, CDC42SE2, CDCA7L, CDK2AP2, CDK4, CDK5RAP3, CEBPZ, CERS2, CETN3, CFAP20, CFAP298, CHCHD5, CHCHD7, CHKB, CHMP4A, CHMP5, CHTOP, CIAO2A, CIAO2B, CIAPIN1, CKAP2, CKLF, CKS1B, CLEC9A, CLK1, CLNS1A, CLU, CNOT7, CNPY2, CNPY3, COA3, COA4, COA6, COMMD10, COMMD3, COMMD7, COMMD8, COMT, COPB2, COPS5, COPS6, COPS9, COPZ1, COQ10B, COQ9, CORO1C, COX11, COX14, COX16, COX17, COX5B, COX7B, CPNE1, CPNE8, CPSF6, CRBN, CRHBP, CRYL1, CRYZL1, CSE1L, CSF3R, CSNK1A1, CSRP1, CSTB, CTR9, CTSA, CUEDC2, CUTA, CUTC, CXCL2, CXCL8, CXCR4, CYB5B, CYBC1, CYTL1, DAD1, DAPK1, DARS1, DBI, DCAF13, DCK, DCTD, DDB1, DDIT3, DDOST, DDX1, DDX50, DEPTOR, DHPS, DHRS4, DHRS4L2, DHRS7, DIMT1, DMAC1, DNAJA1, DNAJC10, DNAJC19, DNAJC2, DNAJC8, DNAJC9, DNPH1, DPAGT1, DPF2, DPM3, DPY19L2, DPY30, DRAP1, DSN1, DTYMK, DUSP1, DUSP10, DUSP11, DUSP18, DUSP23, DUSP6, DUT, DYNLL1, DYNLRB1, DYNLT1, DYNLT3, DYNLT5, EAF2, ECI2, EED, EGFL7, EGLN3, EID1, EIF2S1, EIF3A, EIF3K, EIF3M, EIF4E2, EIF4EBP3, EIF4H, ELF1, ELK3, ELMO1, ELOB, ELP5, EMC4, EMG1, EPRS1, ERAL1, ERAP2, EREG, ERG, ERGIC3, ERICH1, ERLEC1, ERLIN1, ERP29, ETF1, ETFA, ETFRF1, ETNK1, EVI2B, EWSR1, EXOSC5, EXOSC8, EZH2, FABP5, FAM216A, FAM234B, FAM32A, FANCL, FARSA, FASTKD1, FCER1A, FDFT1, FDPS, FGFR1OP2, FIBP, FIS1, FKBP11, FKBP3, FLT3, FOS, FOSB, FOXP1, FTSJ3, FUCA1, FXYD5, G3BP1, GABARAP, GABARAPL2, GADD45A, GALK2, GALNT7, GALT, GAPT, GART, GCHFR, GCNT1, GEMIN7, GET1, GGTA1, GHITM, GIT2, GLB1, GLIPR1, GLO1, GLOD4, GLRX, GLUL, GMPR2, GNAI1, GNL2, GNL3, GNPTG, GOLGA7, GPBP1, GPHRA, GPHRB, GPN1, GPN3, GPR183, GPX1, GSTK1, GSTM1, GSTM2, GSTM4, GSTM5, GSTO1, GTF2A2, GTF3C6, GUCY1A1, GUCY1B1, H2AC17, H2AC20, H2BC15, H3-3A, H4C3, HADHB, HAUS1, HCLS1, HCST, HDAC1, HDAC8, HEMGN, HIBCH, HIF1A, HLA-C, HLA-DMA, HLA-DPA1, HLA-DQA1, HLA-DRB1, HLA-DRB5, HMG20A, HMGB2, HMGCL, HMGN4, HMOX2, HNRNPF, HNRNPH2, HOPX, HOXA3, HPF1, HPRT1, HSBP1, HSD17B10, HSD17B11, HSD17B12, HSPB1, HSPD1, HSPE1, IARS1, ICAM2, ICAM3, ID1, ID2, IDH1, IER3IP1, IFI16, IFI27L2, IFT25, IFT43, IL16, IL1B, IMP3, IMPDH2, INKA1, INSIG2, IRAG2, IRF2, IRF2BP2, ISCA1, ISCA2, ISCU, IST1, ITGA4, ITM2A, ITM2B, JAGN1, JAML, JCHAIN, JKAMP, KIT, KRCC1, KRTCAP2, L3HYPDH, LAMTOR1, LAMTOR2, LAMTOR5, LARP7, LAT2, LCMT1, LCP1, LEPROTL1, LGALS1, LGALS8, LIMCH1, LIPA, LONP2, LRRC70, LSM2, LSM5, LSM6, LSM7, LST1, LTA4H, LXN, LYRM2, M6PR, MAFF, MAGED2, MAGEH1, MAK16, MAPRE2, MARCHF7, MAT2A, MAT2B, MBD4, MCEE, MCL1, MCM6, MCM7, MDH1, MDH2, MDK, MEA1, MED28, MED7, MEF2C, MEIS1, MESD, MEST, METTL23, METTL3, MFAP1, MFSD1, MGST1, MGST3, MICOS13, MIMS1, MIS18A, MITD1, MKKS, MKRN2, MMADHC, MMRN1, MOB1A, MPHOSPH6, MPV17, MRFAP1L1, MRM2, MRPL1, MRPL16, MRPL18, MRPL2, MRPL20, MRPL24, MRPL3, MRPL34, MRPL43, MRPL46, MRPL48, MRPL50, MRPL51, MRPL53, MRPL55, MRPS12, MRPS18B, MRPS18C, MRPS21, MRPS22, MRPS26, MRPS28, MRPS33, MRPS5, MRPS9, MSH2, MTF2, MTFR1L, MTIF3, MTX2, MXD1, MYCT1, MZB1, N4BP2L2, NAA20, NAGK, NANS, NAP1L3, NAP1L4, NARF, NARS1, NBN, NCOA4, NCSTN, NDUFA11, NDUFA12, NDUFA2, NDUFA3, NDUFA6, NDUFA7, NDUFA8, NDUFAB1, NDUFB1, NDUFB10, NDUFB2, NDUFB3, NDUFB4, NDUFB5, NDUFB6, NDUFB7, NDUFC1, NDUFS2, NDUFS3, NDUFS8, NDUFV1, NELFCD, NFE2, NFKBIA, NGLY1, NIFK, NME1, NMI, NMRAL1, NOG, NOL8, NOP10, NOP56, NOSIP, NPR3, NR4A2, NREP, NSFL1C, NSMCE1, NSUN6, NUBP1, NUCB2, NUDCD2, NUDT22, NUP107, OCIAD2, ORC3, ORMDL1, OST4, OSTC, PARK7, PARP1, PBXIP1, PCBP2, PCDH9, PCID2, PCMT1, PCMTD1, PCNA, PDCD6, PDCL3, PDE4B, PDE6D, PDHB, PDXDC1, PECAM1, PFDN1, PGAP4, PHACTR2, PHB1, PHF20, PHPT1, PIGB, PIGF, PIGM, PIGS, PIH1D1, PIN4, PITPNB, PLA2G4A, PLAAT4, PLEK, PLPBP, PMF1, PMPCA, PNKD, POGLUT1, POLD2, POLR1H, POLR2G, POLR2H, POLR2J, POLR2J2, POLR2J3, POLR3GL, POLR3K, POMP, POP4, POP5, PPA2, PPCS, PPIG, PPM1H, PPP1CA, PPP1R12A, PPP2R1A, PPP2R3C, PRDX1, PRDX2, PRDX3, PRDX4, PRDX6, PRIM1, PRKACB, PRKAR1A, PRMT2, PRMT6, PROM1, PRPS2, PRSS1, PRSS3, PRSS57, PSAP, PSEN1, PSENEN, PSIP1, PSMA1, PSMA2, PSMA3, PSMA4, PSMA5, PSMA6, PSMA7, PSMB10, PSMB3, PSMB5, PSMB6, PSMB7, PSMB8, PSMB9, PSMC3, PSMC5, PSMD10, PSMD13, PSMD4, PSME3IP1, PSMG4, PTBP2, PTDSS1, PTGES3, PTPMT1, PTPRC, PTPRCAP, PTRHD1, PTTG1IP, PWP1, PYCARD, PYGL, QTRT1, RAB10, RAB11A, RAB3D, RAB7A, RAB8A, RABAC1, RAC2, RAD23A, RAD51C, RAD52, RALA, RALB, RAMP1, RANBP9, RAP1B, RARS1, RBBP7, RBIS, RBM22, RBM4, RBM4B, RBM5, RBMXL1, RBX1, RCSD1, REXO2, RGS1, RGS2, RHEX, RHOH, RIPK2, RMND5A, RNASEH2A, RNF13, RNF144B, RNF167, RNF181, RNF34, RNF6, RPA1, RPA2, RPA3, RPAIN, RPE, RPL26L1, RPL32, RPN1, RPN2, RPP25L, RPP40, RPS27L, RPUSD3, RTCB, RTF2, RTN3, RUVBL2, S100A10, S100A11, S100A4, SAT1, SBDS, SCHIP1, SCOC, SCP2, SDCBP, SDHA, SDHD, SDR39U1, SEC22B, SELENOF, SELENOP, SELENOT, SELENOW, SELL, SELP, SELPLG, SEPTIN6, SEPTIN7, SERBP1, SERINC3, SERP1, SERPING1, SF3A3, SINHCAF, SIRAL1, SIRT2, SKIC8, SKIL, SLA, SLC25A11, SLC25A46, SLC30A9, SLC35A1, SLC39A11, SLC3A2, SLC40A1, SLC43A3, SLC66A3, SLFN11, SLIRP, SMARCE1, SMC4, SMIM1, SMIM15, SMIM19, SMIM20, SMIM24, SMIM30, SMIM7, SMS, SNAP23, SNAPIN, SNCA, SNRPB, SNRPD1, SNRPD3, SNRPE, SNRPG, SNU13, SNW1, SNX17, SNX2, SNX6, SOD1, SOD2, SORL1, SPART, SPCS1, SPCS2, SPIN1, SPINK2, SPINT2, SPOP, SQOR, SRGN, SRPRA, SRRM1, SRSF1, SRSF7, SS18L2, SSB, SSBP1, SSBP2, SSR2, SSR4, STING1, STIP1, STMP1, STT3A, SULT1A1, SUMO1, SUPT16H, SYK, SYPL1, TAF7, TALDO1, TAOK3, TARBP1, TAX1BP1, TBCC, TBL1XR1, TBPL1, TBXAS1, TCEAL1, TCEAL8, TCP1, TECR, TESPA1, TEX30, TFG, THRB, THYN1, TIMM10, TIMM21, TIMM8B, TIMM9, TIMMDC1, TINF2, TIPE2, TM2D1, TM2D3, TM9SF2, TMEM106C, TMEM11, TMEM134, TMEM14B, TMEM14C, TMEM179B, TMEM205, TMEM230, TMEM254, TMEM256, TMEM258, TMEM35B, TMEM38B, TMEM60, TMEM9B, TMX2, TNFSF4, TNRC6B, TOB1, TOMM5, TOMM6, TPD52L2, TPM4, TPR, TRAM1, TRAP1, TRAPPC1, TRAPPC2L, TRAPPC3, TRAPPC5, TRAPPC6A, TRIM21, TRIM22, TRMT112, TRUB2, TSC22D1, TSC22D3, TSG101, TSPAN3, TSPAN32, TSPO, TSTD1, TTC34, TTC9C, TUFM, TXN2, TXNDC12, TXNDC17, TXNIP, TYW3, U2AF1, UBA3, UBA6, UBE2A, UBE2T, UBE2V2, UBL5, UCHL1, UCHL5, UCP2, UFC1, UNC50, UQCR10, UQCRC1, UQCRH, UQCRHL, UROD, USE1, USP10, USP11, USP22, UTP6, VAMP2, VAMP5, VDAC3, VKORC1, VMA22, VPS26A, VPS28, VPS29, VPS35, VPS72, WASHC3, WDR11, WDR12, WDR43, WDR77, WDR83OS, YBX1, YIF1A, ZBED5, ZBTB35, ZFAND1, ZFAND2B, ZFAND6, ZFP36L2, ZFYVE21, ZNF140, ZNF146, ZNF181, ZNF22, ZNF24, ZNF248, ZNF302, ZNF706, ZNF83, ZNF830, ZNHIT1, ZNHIT3, ZRANB2, ZZZ3

Column: pcbi.1011450.s001.xlsx-Supplementary_file_1-Unnamed_20
Genes (1150): A2M, AAMDC, AAMP, ACAP1, ACO2, ACOT7, ACP1, ACSL3, ACTL6A, ACTN1, ADAM15, ADGRG1, ADH5, ADI1, ADIPOR1, ADRM1, ADSL, AEBP1, AGA, AGPAT1, AGPAT2, AGTRAP, AHCY, AHSA1, AK2, AKNA, AKT3, ALDOA, ALG3, ALG8, ALOX5AP, AMD1, AMZ2, ANAPC11, ANXA1, ANXA2, ANXA4, ANXA5, AP1S2, AP2M1, AP2S1, AP3S1, APEH, APEX1, APLP2, APOC1, APOC2, APOD, APOE, APRT, ARF1, ARF4, ARF5, ARHGAP15, ARHGAP25, ARHGAP30, ARHGAP45, ARHGAP9, ARHGDIB, ARHGEF1, ARL1, ARL2, ARL8B, ARPC1A, ASAH1, ASPH, ATF4, ATG101, ATIC, ATOX1, ATP1A1, ATP1B1, ATP1B3, ATP5F1A, ATP5F1B, ATP5F1C, ATP5IF1, ATP5MC1, ATP5MC3, ATP5ME, ATP5MF, ATP5MJ, ATP5MK, ATP5PB, ATP5PD, ATP5PF, ATP5PO, ATP6AP1, ATP6AP2, ATP6V0A1, ATP6V0B, ATP6V0E1, ATP6V1B2, ATP6V1D, ATP6V1E1, ATP6V1F, ATP6V1G1, ATP6V1H, ATRAID, ATXN10, AUP1, AVPI1, B3GAT3, BACE2, BAIAP2, BANF1, BCAP31, BCL2L13, BECN1, BEX3, BIN2, BIN3, BIRC3, BIRC7, BLOC1S1, BLVRB, BRK1, BSCL2, BSG, BST2, BTG1, BUD23, BUD31, BZW1, BZW2, C11orf24, C12orf57, C16orf54, C1QBP, C5orf15, CALD1, CALM2, CALU, CANX, CAPG, CAPN3, CAPRIN1, CAPZA2, CAV1, CAVIN3, CBR1, CBX3, CCDC47, CCL4, CCL4L1, CCL4L2, CCND1, CCND2, CCNG1, CCR7, CCT2, CCT3, CCT4, CCT5, CCT6A, CCT7, CCT8, CD151, CD2, CD247, CD27, CD276, CD320, CD37, CD3D, CD3E, CD3G, CD46, CD48, CD52, CD53, CD58, CD59, CD63, CD69, CD74, CD79B, CD84, CD8A, CD8B, CD9, CD96, CDC42SE2, CDH1, CDH19, CDK2, CDK2AP1, CDK4, CERS2, CHCHD2, CHCHD3, CHCHD6, CHID1, CHMP2A, CHPF, CIAO2B, CKS1B, CLEC2D, CLIC4, CLNS1A, CLTA, CMC2, CNIH1, CNIH4, CNN2, CNN3, CNP, CNPY2, COA3, COA4, COA6, COMMD4, COMT, COPA, COPB2, COPG1, COPS6, COPS7A, COPS8, COPS9, COPZ1, CORO1A, CORO1C, COTL1, COX17, COX5A, COX5B, COX6A1, COX6B1, COX6C, COX7A2, COX7A2L, COX7B, COX7C, COX8A, COXFA4, CPQ, CPVL, CREB3L2, CREG1, CRIP1, CRIP2, CRTAP, CRYAB, CRYL1, CSAG1, CSPG4, CSRP1, CST3, CST7, CSTB, CTHRC1, CTNNA1, CTNNB1, CTNND1, CTSA, CTSD, CTSK, CTSL, CTSS, CTSW, CTTN, CUTA, CXCR4, CYB5R1, CYB5R3, CYC1, CYP27A1, CYSTM1, CYTIP, DAD1, DAG1, DBI, DCT, DCTN2, DCTN3, DCXR, DDB1, DDIT3, DDOST, DDT, DDX1, DEF6, DENND2D, DGCR6L, DGKA, DGUOK, DHRS7, DNAJA1, DNAJB6, DNAJC8, DNPH1, DOCK2, DOCK8, DPM3, DRG1, DSTN, DTYMK, DUSP1, DUSP2, DUSP23, DUSP3, DUSP4, DUSP6, DYNLL1, DYNLRB1, EBNA1BP2, ECM1, EDF1, EDNRB, EGR1, EIF3C, EIF3D, EIF3E, EIF3H, EIF3I, EIF3L, EIF3M, EIF4A1, EIF4A3, EIF4EBP1, EIF4H, EIF5A, EIF6, ELOB, ELOVL1, EMB, EMC3, EMC4, EMC7, EMP1, EMP3, ENDOD1, ENO1, ENO2, ENTPD6, EPS8, ERBB3, ERGIC3, ERH, ERP29, ESD, ETV4, ETV5, EVA1A, EVI2B, EVL, EXOSC4, FABP5, FAM162A, FAM174C, FAM234A, FBXO7, FCGR2A, FCMR, FCRL3, FDFT1, FDPS, FGD3, FH, FIS1, FKBP10, FKBP11, FKBP1A, FKBP2, FKBP9, FLOT1, FN1, FOS, FOXP1, FXYD3, FYB1, G6PC3, GAA, GABARAPL2, GALE, GANAB, GAS7, GBA1, GBP5, GCSH, GDF15, GDI2, GGCT, GIMAP4, GIMAP5, GIMAP7, GJB1, GLMP, GLO1, GLT8D1, GLUL, GMFG, GNG10, GNG12, GNG5, GNL3, GNPDA1, GNPTG, GPAA1, GPM6B, GPNMB, GPR137B, GPR143, GPR183, GPS1, GPX1, GPX4, GRHPR, GRN, GSN, GSTK1, GSTO1, GSTP1, GTF3C6, GUK1, GYG2, GYPC, GZMA, GZMK, H1-0, H2AC6, H2AZ1, H2BC12, HACD3, HACL2, HADHA, HADHB, HAVCR2, HAX1, HCLS1, HCST, HDLBP, HEBP1, HEXA, HEXB, HGS, HIBADH, HIGD2A, HINT1, HLA-DMA, HLA-DPA1, HLA-DPB1, HLA-DQA1, HLA-DQB1, HLA-DRA, HLA-DRB1, HLA-DRB5, HMG20B, HMGA1, HPCAL1, HPS4, HSBP1, HSD17B10, HSD17B11, HSD17B12, HSP90AA1, HSP90AB1, HSP90B1, HSPA1A, HSPA1B, HSPA5, HSPA9, HSPB1, HSPD1, HSPE1, IAH1, ICAM1, ICAM3, IER3, IER3IP1, IFI27, IFI6, IFITM1, IFITM3, IFNGR2, IGFBP7, IGSF11, IGSF3, IGSF8, IL10RA, IL2RB, IL2RG, IL32, IL7R, ILF2, ILK, IMPDH2, INPP5D, IRF8, ISG20, ISYNA1, ITGA4, ITGAL, ITGB1, ITGB1BP1, ITGB2, ITK, ITM2A, ITM2C, IVNS1ABP, JAGN1, JAK3, JTB, KDELR1, KDELR2, KDELR3, KLRD1, KLRK1, KRTCAP2, LAIR1, LAMA4, LAMB2, LAMP2, LAMTOR1, LAMTOR2, LAMTOR4, LAMTOR5, LAPTM4A, LAPTM5, LAT, LBH, LCK, LCP1, LCP2, LDHA, LDHB, LDLRAD3, LGALS1, LGALS3, LGALS3BP, LGMN, LIMD2, LMAN2, LMNA, LONP2, LOXL3, LOXL4, LPXN, LRRC41, LSP1, LTAP1, LTB, LTBR, LY6E, LY9, LYPLA2, LYZ, LZTS1, M6PR, MAGEA3, MAGEA6, MAGED1, MAGED2, MALSU1, MAP1LC3B, MAP4K1, MARCKSL1, MAT2A, MATN2, MBP, MCAM, MCRIP1, MDH1, MDH2, MDK, MEA1, MELTF, METTL9, MFGE8, MGST3, MIA, MIF, MITF, MLANA, MLF2, MLPH, MMADHC, MOK, MORF4L2, MORN2, MPG, MPV17, MRFAP1, MRPL12, MRPL14, MRPL20, MRPL24, MRPL27, MRPL33, MRPL36, MRPL37, MRPL40, MRPL41, MRPL51, MRPL53, MRPL55, MRPS15, MRPS21, MRPS23, MRPS24, MRPS26, MRPS33, MRPS34, MRPS6, MRPS7, MT1E, MT1X, MT2A, MTFR1L, MTX2, MYC, MYDGF, MYL12B, MYO10, NAA10, NAA20, NAMPT, NANS, NARS1, NAV2, NAXE, NCBP2, NCKAP1L, NCSTN, NDUFA1, NDUFA11, NDUFA12, NDUFA13, NDUFA2, NDUFA5, NDUFA6, NDUFA7, NDUFA8, NDUFAB1, NDUFAF3, NDUFAF8, NDUFB1, NDUFB10, NDUFB2, NDUFB3, NDUFB4, NDUFB5, NDUFB6, NDUFB7, NDUFB9, NDUFC1, NDUFC2, NDUFS2, NDUFS3, NDUFS4, NDUFS5, NDUFS6, NDUFS8, NDUFV1, NDUFV2, NEDD8, NEK6, NELFE, NEU1, NFE2L2, NGRN, NHP2, NICOL1, NINJ1, NKG7, NLRC5, NME1, NME2, NME4, NNMT, NOL7, NOP10, NPC1, NPC2, NR4A1, NRP2, NSG1, NSMCE1, NT5DC3, NUDC, NUP93, NUTF2, OAT, OAZ2, OS9, OSBPL9, OST4, OSTC, OSTM1, P4HA1, P4HA2, P4HB, PACSIN2, PAFAH1B3, PAICS, PAIP2, PARK7, PARVG, PAX3, PCDHGC3, PCMT1, PDCD1, PDCD5, PDCD6, PDE10A, PDHB, PDIA3, PDIA4, PDIA6, PEBP1, PFDN2, PFKL, PFKM, PFN2, PGK1, PGM1, PGRMC1, PHB1, PHB2, PHLDA1, PHPT1, PIGF, PIGP, PIGT, PIGY, PIK3IP1, PIM2, PIR, PKIG, PKM, PLAAT4, PLAC8, PLAT, PLD3, PLEKHB1, PLK2, PLOD1, PLOD3, PLP1, PLP2, PLS3, PLTP, PLXNB2, PMEL, PMM1, PMP22, PNKD, POLD2, POLR2F, POLR2J, POLR2K, POLR2L, POMP, PON2, PPIB, PPT1, PPT2, PRAME, PRDM1, PRDX1, PRDX3, PRDX4, PRDX5, PRDX6, PRELID1, PRF1, PRKAR1A, PRKCH, PRMT2, PRNP, PROS1, PRSS23, PSAP, PSEN2, PSMA1, PSMA2, PSMA3, PSMA4, PSMA6, PSMA7, PSMB1, PSMB3, PSMB4, PSMB5, PSMB6, PSMB7, PSMC2, PSMC3, PSMC5, PSMD1, PSMD12, PSMD14, PSMD2, PSMD4, PSMD6, PSMD8, PTGER4, PTGES3, PTGR1, PTK2B, PTPN6, PTPN7, PTPRC, PTPRCAP, PTRH2, PTTG1IP, PUF60, PVRIG, PWP1, PYCR1, PYGB, PYGL, PYHIN1, PYURF, QDPR, QPCT, QPRT, QSOX1, RAB13, RAB17, RAB1A, RAB34, RAB38, RAB7A, RABGGTB, RAC1, RAC2, RAN, RANBP1, RASSF5, RBBP7, RBX1, RCAN1, RCN1, RCN2, RCSD1, RDH11, RDX, RESF1, REXO2, RGS1, RHEB, RHOC, RHOF, RHOH, RIPOR2, RNASEK, RNASET2, RNF114, RNF13, RNF130, RNF181, RNH1, ROMO1, ROPN1, ROPN1B, RPN1, RPN2, RPS19BP1, RPS27L, RPUSD3, RTCB, RTF2, RTKN, RTL8A, RTL8C, RTN3, RTRAF, RUVBL2, S100A1, S100A10, S100A11, S100A13, S100A16, S100A4, S100A6, S100B, SAMM50, SAMSN1, SASH3, SAT1, SBDS, SCAMP3, SCARB2, SCCPDH, SCD, SCOC, SCPEP1, SDC3, SDC4, SDCBP, SDHB, SDHC, SEC11A, SEC11C, SEC13, SEC22B, SEC31A, SEC61A1, SEC61B, SEC61G, SELENOH, SELENOK, SELENOM, SELENOS, SELENOW, SELL, SELPLG, SEMA3B, SEPTIN1, SEPTIN6, SERINC3, SERPINA3, SERPINB6, SERPINB9, SERPINE2, SERPINH1, SF3B5, SF3B6, SFT2D1, SGCD, SGCE, SGK1, SH2D1A, SHC1, SIGMAR1, SIL1, SIRPG, SIT1, SIVA1, SKAP1, SKIC8, SKP1, SLA, SLAMF6, SLC20A1, SLC24A5, SLC25A3, SLC25A39, SLC25A4, SLC25A5, SLC26A2, SLC35B1, SLC35B2, SLC38A1, SLC38A2, SLC39A1, SLC39A14, SLC39A6, SLC39A7, SLC3A2, SLC43A3, SLC45A2, SLC7A5, SLC7A8, SLIRP, SMIM26, SMIM29, SMS, SNCA, SND1, SNRPB, SNRPC, SNRPD3, SNRPE, SNRPG, SNU13, SNX17, SOD1, SORT1, SOX10, SP140, SPARC, SPCS1, SPCS2, SPG21, SPOCK2, SPON2, SPP1, SPR, SPRY4, SPTBN1, SQSTM1, SRGN, SRI, SRP9, SRPX, SSBP1, SSR2, SSR3, SSR4, ST13, ST3GAL4, ST3GAL6, ST6GALNAC2, STIP1, STK17B, STK32A, STMN1, STOM, STOML2, STRAP, STX7, STXBP1, SUMF2, SUMO1, SUMO2, SUPT4H1, SURF4, SYNGR1, SYPL1, TAF9, TAGAP, TAGLN2, TALDO1, TAX1BP1, TBC1D10C, TBC1D7, TBCA, TCEAL4, TCEAL8, TCEAL9, TCP1, TECR, TEX264, TFAP2A, TFG, TIGIT, TIMM10, TIMM17A, TIMMDC1, TIMP1, TIMP2, TIMP3, TKT, TM4SF1, TM9SF2, TMBIM1, TMC8, TMED10, TMED2, TMED3, TMED4, TMED9, TMEM101, TMEM106C, TMEM147, TMEM14A, TMEM14B, TMEM14C, TMEM179B, TMEM205, TMEM208, TMEM219, TMEM230, TMEM258, TMEM59, TMEM9, TMEM98, TMSB4X, TMX2, TMX4, TNFAIP3, TNFAIP8, TNFRSF12A, TNFRSF1B, TOMM20, TOMM22, TOMM5, TOMM6, TOMM7, TPI1, TPP1, TRAF3IP3, TRAP1, TRAPPC2L, TRAPPC3, TRAPPC5, TRAT1, TRIM2, TRIM22, TRMT112, TSC22D1, TSC22D3, TSG101, TSN, TSPAN3, TSPAN4, TSPO, TUBA1A, TUBA1B, TUBA1C, TUBA4A, TUBB, TUBB2A, TUBB2B, TUBB3, TUBB4B, TUFM, TXN, TXN2, TXNL1, TYR, UBA1, UBE2V2, UBL3, UBL5, UBL7, UCP2, UFC1, UPP1, UQCR10, UQCRC1, UQCRC2, UQCRH, UROD, VAMP3, VAT1, VDAC1, VIM, VKORC1, VMP1, VPS25, VPS28, VPS29, VPS35, WARS1, WBP2, WDFY1, WDR83OS, WIPI1, XAGE1A, XAGE1B, XRCC6, YIF1A, YIPF3, YTHDF2, YWHAE, YWHAQ, ZAP70, ZCCHC17, ZFAND5, ZFP36, ZFP36L2, ZFTRAF1, ZKSCAN1, ZNF207, ZNF593, ZNHIT1

Column: pcbi.1011450.s002.xlsx-Supplementary_file_2-Unnamed_1
Caption: framework to select distinguishable genes between nontumor cells and tumor cells. As shown in **S2 File**  Selected top 20 genes in three scRNA-seq datasets.(XLSX)  Click here for additional data file
Genes (17): CCL3, CCL4, CD52, CD63, CD69, CD74, CD83, FCER1G, GPR183, HLA-DRA, IFITM2, IRAG2, JCHAIN, MS4A1, RGS1, RGS2, S100A4

Column: pcbi.1011450.s002.xlsx-Supplementary_file_2-Unnamed_5
Genes (19): AGR2, APOD, CD74, GSTP1, HLA-DRA, IFITM2, LDHB, MGP, MUCL1, PIP, PPP1R14C, PPP1R1B, S100P, SCGB2A2, SELENOP, SLPI, TFF1, TFF3, TM4SF1

Column: pcbi.1011450.s002.xlsx-Supplementary_file_2-Unnamed_10
Genes (20): ABRACL, ATP5MJ, COX5B, DAD1, DBI, DYNLL1, GTF3C6, HSPE1, MRPL51, MRPS18C, NDUFA12, NDUFB2, PRDX3, PSMA4, PSMB6, RPL32, SAT1, SLIRP, TIMM8B, UQCR10

Column: pcbi.1011450.s002.xlsx-Supplementary_file_2-Unnamed_14
Genes (20): AK6, ANAPC13, CKS1B, COA3, CXCR4, DYNLT1, EMC4, FAM32A, FOS, HOPX, LGALS1, MPV17, MZB1, NAA20, NFKBIA, PCNA, PDHB, RAP1B, RPL32, TSC22D3

Column: pcbi.1011450.s002.xlsx-Supplementary_file_2-Unnamed_20
Genes (20): CCL4, CCL4L1, CCL4L2, CD69, CD74, CD8A, CST7, DUSP1, FOS, GZMA, GZMK, HLA-DPA1, HLA-DRA, KLRK1, LTB, NKG7, PIK3IP1, PRF1, SELL, TSC22D3

Column: pcbi.1011450.s002.xlsx-Supplementary_file_2-Unnamed_24
Genes (20): A2M, ANXA1, APOC2, APOD, CAPN3, CD74, DCT, DUSP1, FOS, IFI27, IFITM1, IGFBP7, MIA, MT2A, PMEL, SERPINA3, SERPINE2, SPP1, TM4SF1, TMSB4X

Column: pcbi.1011450.s004.xlsx-Supplementary_file_4-Unnamed_1
Caption: infer 52 and 59 driver genes for each cancer subtype, respectively. As shown in **S4 File**  The identified cancer subtype-specific driver genes in the chronic myeloid leukemia tumor cells and the malignant melanoma cells.(XLSX)  Click here for additional data file
Genes (50): AKR1C3, ATP6V0E1, ATRAID, CASP4, CD52, CIAO2A, COA3, COMMD3, COPS9, COX16, CPNE8, DBI, DNPH1, DYNLL1, DYNLT1, EAF2, EMC4, GPN1, GTF3C6, H3-3A, HOPX, LAMTOR2, LGALS1, MPV17, MRPL18, MRPL55, MRPS18C, NDUFA12, NDUFA8, NDUFAB1, NDUFB10, NDUFS8, NFKBIA, PCMT1, PDHB, POLR2G, PRDX4, PSMB6, PSMB7, PSMC3, RAP1B, RPL32, SAT1, SELL, SPCS1, SPINK2, TIMM8B, TRAPPC2L, TSTD1, VAMP5

Column: pcbi.1011450.s004.xlsx-Supplementary_file_4-Unnamed_5
Genes (48): ARPC5, ATP5MJ, ATP5PF, ATRAID, BCL11A, CD52, CDC42SE2, CLK1, COX5B, COX7B, CRHBP, DBI, DDIT3, EIF3M, ELOB, FOS, GABARAP, GSTK1, H4C3, HIF1A, ITM2B, JCHAIN, LAMTOR5, LSM7, NDUFA12, NDUFA3, NDUFB2, NDUFB4, NFKBIA, NOP10, OCIAD2, OST4, PARK7, PCBP2, PSMA1, PSMB6, RPL32, S100A4, SAT1, SELL, SNRPG, SOD1, SSR4, SUMO1, TMEM258, TSC22D3, TSTD1, UBL5

Column: pcbi.1011450.s004.xlsx-Supplementary_file_4-Unnamed_11
Genes (58): A2M, ANXA1, APOC1, APOC2, APOD, APOE, BIRC7, CAPG, CAPN3, CAVIN3, CD74, CRIP2, CRYAB, CTSK, CTSL, DCT, DDIT3, DUSP1, EGR1, FN1, FOS, GDF15, HSPA1A, HSPA1B, IER3, IFI27, IFITM1, IGFBP7, LOXL3, LOXL4, MCAM, MIA, MLANA, MT1E, MT1X, MYC, NNMT, NSG1, PLEKHB1, PLTP, PMEL, QPCT, RAB38, RCAN1, RGS1, S100A16, S100A4, SELENOM, SERPINA3, SERPINE2, SLC20A1, SLC26A2, SPP1, TM4SF1, TMSB4X, TNFRSF12A, TSC22D3, TYR

Column: pcbi.1011450.s004.xlsx-Supplementary_file_4-Unnamed_15
Genes (57): A2M, ALG8, ANXA1, APOC1, APOC2, APOD, APOE, ATP5ME, CAPN3, CDK4, COX7B, CRYAB, CST3, CTSK, CYC1, DCT, DDIT3, DUSP1, DUSP6, FOS, GDF15, HEBP1, HSPA1A, HSPA1B, IFI27, IFI6, IFITM1, IMPDH2, LGALS3BP, MIA, MRPS6, MT1X, MT2A, NDUFA13, NEDD8, NME1, PDCD6, PMEL, PSMB3, PWP1, QPCT, S100A6, S100B, SERPINA3, SERPINE2, SGK1, SLC25A5, SLC45A2, SPP1, TIMP1, TM4SF1, TMSB4X, TSC22D3, TUBA1A, TYR, UQCRH, WARS1

Column: pcbi.1011450.s004.xlsx-Supplementary_file_4-Unnamed_19
Genes (58): ALDOA, ARHGDIB, ATP5IF1, C12orf57, CALM2, CCL4, CD2, CD3D, CD52, CD74, CD8A, CNIH4, CORO1A, COX6A1, COX7C, CST7, CTNNB1, CXCR4, DUSP1, EIF4A1, FOS, GIMAP4, GSTP1, GZMA, HCLS1, HINT1, HSP90AA1, HSP90AB1, HSPA1A, IFI6, IFITM1, IL2RG, IL32, LAPTM5, LCK, MYL12B, NAMPT, NKG7, OST4, PIM2, PMEL, PTPRC, PTPRCAP, RGS1, RPN2, S100A10, S100A4, S100A6, SAT1, SRGN, TMEM14B, TMSB4X, TNFAIP3, TPI1, TUBB, UBL5, UCP2, VIM
